Paper: PMC8172193
Source: Rummagene, which extracts columns of genes from supplementary tables. Genes are given as human symbols even where the study used another organism, and not in the table's order.

Column: MGG3-9-e1627-s002.xls-Sheet1-Supplementary_Table_1_The_targeted_genes_included_in_the_panel
Caption: Table S1  Click here for additional data file
Genes (64): ALDH18A1 AMPD2 AP4B1 AP4E1 AP4M1 AP4S1 AP5Z1 ARL6IP1 ARSI ATL1 ATP13A2 B4GALNT1 BSCL2 C19orf12 CAPN1 CPT1C CYP2U1 CYP7B1 DDHD1 DDHD2 DSTYK ENTPD1 ERLIN1 ERLIN2 FA2H FARS2 FLRT1 GBA2 GJC2 HSPD1 IBA57 KIF1A KIF1C KIF5A L1CAM MAG MARS1 MTRFR NIPA1 NT5C2 PGAP1 PLP1 PNPLA6 RAB3GAP2 REEP1 REEP2 RTN2 SELENOI SLC33A1 SPART SPAST SPG11 SPG21 SPG7 TFG UBAP1 UCHL1 USP8 VPS37A WASHC5 WDR48 ZFR ZFYVE26 ZFYVE27

Column: MGG3-9-e1627-s002.xls-Sheet1-Unnamed_1
Caption: Table S1  Click here for additional data file
Genes (139): ABCD1 ADAR ADH1C AIFM1 ALDH18A1 AMPD2 AP4B1 ARSA ATL1 ATP13A2 ATP1A3 ATP6AP2 ATP6V0A4 ATP6V1B1 ATP7A ATXN2 B4GALNT1 BICD2 BSCL2 BSND C19orf12 CACNA1B CACNA1G CACNA1S CAMTA1 CAPN1 CASR CAV1 CCDC88C CCT5 CFL2 CFTR CHMP2B CLCNKA CLCNKB CLDN16 CLDN19 CNNM1 CNNM2 CNNM4 COASY COL2A1 CPT1C CREBBP CUL3 CUL4B CWF19L1 CYP11B2 CYP2U1 CYP7B1 DAB1 DCPS DCTN1 DDHD1 DDHD2 DEAF1 DNAJB2 DSTYK DYNC1H1 DYRK1A DYSF EED EEF1A2 EGF EIF2B1 EIF2B2 EIF2B3 EIF2B4 EIF2B5 ENTPD1 EP300 EPM2A ERCC8 ERLIN1 ERLIN2 EXOSC3 FA2H FARS2 FBXO38 FGF12 FHL1 FIG4 FLNA FLRT1 FRRS1L FUS FXYD2 GAD1 GAN GBA1 GBA2 GBE1 GCH1 GJB1 GJC2 GLB1 GLRX5 GLUD2 GMPPA HARS1 HNRNPH2 HSD11B2 HYCC1 IFIH1 KIF1A KIF1C KIF5A KLC2 LMNA MARS1 MMGT1 MTRFR NDRG1 NR3C2 NT5C2 PDE8B PGAP1 PMPCA PRPS1 RAB3GAP2 RNASEH1 RTN2 SCNN1G SELENOI SLC25A46 SLC4A4 SPG11 SPG21 SPG7 SYT2 TCTN2 TWNK UBAP1 UCHL1 USP8 WDR48 WNK1 XRCC1 ZFR
